Gene lists read by software from the paper's tables and supplementary files (Rummagene). Names were converted to human gene symbols, whatever the organism studied; row order is not kept.

Genes (11): ITGA1, ITGA2, ITGA3, ITGA4, ITGA5, ITGA6, ITGAV, ITGB1, ITGB3, ITGB5, ITGB6
Column: main.nxml--Gene_symbol_s
Caption: (ITGA2), integrin alpha-4 (ITGA4), integrin 1 (ITGB1), integrin beta-6 (ITGB6), and integrin alpha-3 (ITGA3) (**Table 4**)  Integrins found in sEVsITGA2ITGA4ITGA5ITGB5ITGB3ITGB1ITGAVITGB6ITGA3ITGA6ITGA1

Genes (1395): AARS1, AASDHPPT, ABCA1, ABCC1, ABCE1, ABI1, ABI2, ACAT2, ACLY, ACO1, ACO2, ACOT7, ACP2, ACSL3, ACSL4, ACTBL2, ACTL6A, ACTN1, ACTN4, ACTR2, ACTR3, ACVR1, ADAM10, ADAM15, ADAM17, ADAM9, ADAMTS1, ADD1, ADD3, ADGRE5, ADGRG6, ADGRL2, ADH5, ADK, ADRM1, AGRN, AHCY, AHNAK, AIDA, AK1, AKAP12, AKR1A1, AKR1B1, AKR7A2, ALB, ALCAM, ALDH16A1, ALDH7A1, ALDH9A1, ALDOA, ALDOC, ALPL, ANGPTL4, ANO6, ANP32B, ANP32E, ANPEP, ANTXR1, ANTXR2, ANXA1, ANXA10, ANXA11, ANXA3, ANXA4, ANXA5, ANXA6, ANXA7, AP2A1, AP2A2, AP2B1, AP2M1, AP2S1, AP3D1, APEH, APMAP, APOB, APOC3, APRT, AREG, ARF4, ARF5, ARF6, ARG1, ARHGAP1, ARHGDIA, ARHGDIB, ARHGEF7, ARL3, ARL6IP1, ARL6IP5, ARL8A, ARPC1B, ARPC2, ARPC3, ARPC4, ARPC5, ARRDC1, ART4, ATIC, ATL3, ATOX1, ATP13A3, ATP1A1, ATP1B1, ATP1B3, ATP2A2, ATP2B1, ATP2B4, ATP2C1, ATP5F1A, ATP5F1B, ATP5IF1, ATP6V0A1, ATP6V0C, ATP6V0D1, ATP6V0D2, ATP6V1A, ATRN, AXL, AZGP1, B2M, B4GALT1, BAG5, BAIAP2, BANF1, BASP1, BAX, BAZ2B, BCAM, BCAP31, BCAT1, BDKRB2, BLMH, BLVRA, BMP1, BMPR2, BOLA2, BRK1, BROX, BSG, BST1, BTN2A1, BZW1, C12orf57, C1R, C3, C8B, CAB39, CABP1, CACNA2D1, CAD, CADM1, CADM3, CADM4, CALD1, CALHM5, CALML5, CALR, CALU, CAMK2A, CAND1, CANX, CAP1, CAPG, CAPN2, CAPN5, CAPNS1, CAPZA1, CAPZA2, CAPZB, CASK, CASP14, CAT, CAV1, CAVIN1, CBR1, CBX5, CCDC50, CCM2, CCN1, CCN2, CCNY, CCRL2, CCT2, CCT3, CCT4, CCT5, CCT6A, CCT7, CCT8, CD109, CD151, CD200, CD274, CD276, CD2AP, CD44, CD46, CD47, CD55, CD58, CD59, CD63, CD81, CD82, CD9, CD99, CD99L2, CDC37, CDC42, CDC42BPA, CDC42BPB, CDC42SE2, CDC50A, CDCP1, CDH11, CDH13, CDH2, CDK1, CDSN, CDV3, CEMIP2, CEP55, CFL1, CFL2, CHMP1A, CHMP1B, CHMP2A, CHMP2B, CHMP3, CHMP4A, CHMP4B, CHMP5, CHMP6, CHP1, CKAP4, CKB, CLDN1, CLDN11, CLDND1, CLEC3B, CLIC1, CLIC4, CLMP, CLTA, CLTC, CLU, CMPK1, CNDP2, CNN2, CNN3, CNP, CNRIP1, COL12A1, COL18A1, COL1A1, COL1A2, COL3A1, COL4A1, COL4A2, COL5A1, COL5A2, COL6A1, COL6A2, COL6A3, COMT, COPA, COPB1, COPB2, COPG1, CORO1A, CORO1B, CORO1C, COTL1, CPM, CPNE1, CPNE2, CPNE3, CRIM1, CRK, CS, CSE1L, CSPG4, CSRP1, CST3, CSTA, CSTB, CT47A1, CTDSP1, CTNNA1, CTNNA2, CTNNB1, CTNND1, CTSB, CTSC, CUL5, CUTA, CXADR, CYB5B, CYB5R3, CYBRD1, CYFIP1, CYFIP2, CYRIB, DAB2, DAG1, DARS1, DBI, DCBLD2, DCD, DCN, DCUN1D3, DDAH1, DDAH2, DDB1, DDOST, DDR2, DDX1, DDX17, DDX5, DEK, DENND2A, DERA, DHCR7, DHX15, DHX9, DIP2A, DIP2B, DKK1, DLG1, DMKN, DNAH8, DNAJA1, DNAJA2, DNAJC5, DNAJC7, DNASE1L1, DNM2, DOCK9, DPP3, DPP4, DPP9, DPYSL2, DPYSL3, DSC1, DSG1, DSG2, DSP, DSTN, DUSP3, DYNC1H1, EBF2, ECE1, ECM1, EDIL3, EEF1D, EEF1G, EEF2, EFNB1, EFNB2, EFR3A, EGFR, EHBP1L1, EHD1, EHD2, EHD3, EHD4, EIF2S1, EIF2S3, EIF3A, EIF3B, EIF3D, EIF3E, EIF3F, EIF3I, EIF4A1, EIF4A2, EIF4A3, EIF4H, EIF6, ELOC, EMILIN1, EMP1, EMP3, ENAH, ENG, ENO1, ENO2, ENO3, EPB41L1, EPB41L2, EPB41L3, EPB41L5, EPHA2, EPHB2, EPRS1, ERBIN, ERGIC1, ERP44, ESD, ESYT1, ETF1, EVA1A, EVA1B, EXOC1, EXOC4, EXOC8, EZR, F11R, F2R, F3, FABP5, FAH, FAM168A, FAM171A1, FAM171A2, FAM234A, FAM3C, FAM53C, FAP, FARP1, FAS, FASN, FAT1, FAT4, FBL, FBN1, FBN2, FDPS, FER1L6, FERMT2, FH, FHL1, FHL2, FHL3, FKBP1A, FLG, FLG2, FLNA, FLNC, FLOT1, FLOT2, FMNL2, FMNL3, FN1, FRMD8, FSCN1, FSTL1, FTH1, FYN, FZD6, G6PD, GALK1, GALNT2, GANAB, GAPDH, GARS1, GART, GBE1, GDF15, GDI1, GDI2, GFPT1, GFRA1, GFUS, GGCT, GGT5, GIPC1, GIT2, GJA1, GJC1, GLG1, GLIPR1, GLIPR2, GLO1, GLRX, GNA11, GNA12, GNA13, GNA14, GNAI1, GNAI2, GNAI3, GNAQ, GNAS, GNB1, GNB2, GNB4, GNG12, GNG2, GNPNAT1, GOLGA7, GOLIM4, GOT1, GPC1, GPC6, GPI, GPRC5A, GPRC5B, GRB2, GREM1, GRN, GSK3B, GSN, GSS, GSTM3, GSTO1, GSTP1, GYPC, GYS1, H1-0, H1-10, H1-4, H1-5, H2AC21, H2AX, H3-3A, H3C15, H4C1, HAT1, HBA1, HEBP1, HEG1, HEXB, HFE, HGS, HINT1, HLA-A, HLA-B, HLA-C, HMGB1, HMGB2, HMGCS1, HNRNPA2B1, HNRNPA3, HNRNPAB, HNRNPC, HNRNPD, HNRNPDL, HNRNPF, HNRNPK, HNRNPM, HNRNPR, HNRNPU, HNRNPUL1, HP1BP3, HPRT1, HRAS, HRNR, HSP90AA1, HSP90AB1, HSP90B1, HSPA2, HSPA4, HSPA5, HSPA8, HSPA9, HSPB1, HSPB6, HSPD1, HSPG2, HSPH1, HTRA1, HYAL2, HYCC1, IARS1, ICAM1, IDH1, IDH2, IDI1, IGF2BP2, IGF2R, IGFBP4, IGFBP7, IGSF8, IL6ST, ILK, IMPA1, IMPDH2, INPP5A, INS, IPO7, IQCN, IQGAP1, IST1, ITCH, ITGA1, ITGA10, ITGA2, ITGA3, ITGA4, ITGA5, ITGA6, ITGA7, ITGAV, ITGB1, ITGB3, ITGB5, ITGB6, ITM2B, ITM2C, JAK1, JAM3, JCHAIN, JPT1, JUP, KATNAL2, KCTD12, KHSRP, KIF23, KIF5B, KIRREL1, KPNB1, KPRP, KRAS, KRT1, KRT10, KRT14, KRT16, KRT17, KRT19, KRT2, KRT31, KRT36, KRT4, KRT5, KRT6A, KRT6B, KRT6C, KRT7, KRT78, KRT8, KRT80, KRT84, KRT85, KRT9, LAMA4, LAMA5, LAMB1, LAMC1, LAMP1, LAMP2, LAMTOR1, LAMTOR3, LAMTOR5, LAPTM4A, LARS1, LASP1, LDHA, LDHB, LDLR, LEPROT, LGALS1, LGALS3, LGALS3BP, LHFPL2, LIMS1, LIN7C, LIPG, LIPK, LIX1L, LLGL1, LMAN1, LMAN2, LMNA, LMNB1, LNPEP, LOXL2, LPAR1, LPP, LRP1, LRRC15, LRRC17, LRRC57, LRRCC1, LTA4H, LTF, LXN, LYPLA1, LYPLA2, M6PR, MACROH2A1, MAMDC2, MAN1B1, MAP4K4, MARCKS, MARCKSL1, MAT2A, MCAM, MCM2, MCM5, MCM7, MDH1, MDH2, MDK, MEAK7, MELTF, MET, MFGE8, MGLL, MICA, MIF, MINK1, MITD1, MME, MMP1, MMP14, MOXD1, MPST, MPZL1, MRC2, MRGPRF, MSH5, MSN, MTHFD1, MTPN, MVB12A, MVP, MYADM, MYH9, MYL6, MYO1B, MYO1C, MYO1D, MYOF, MYRF, NAA15, NAMPT, NANS, NAP1L1, NAP1L4, NAPA, NAPG, NARS1, NCAM1, NCAM2, NCKAP1, NCR3LG1, NCSTN, NDFIP2, NDRG1, NECTIN2, NECTIN3, NEDD4, NEDD8, NF2, NHERF1, NHERF2, NHSL3, NIBAN1, NIBAN2, NID1, NINJ1, NME1, NNMT, NONO, NOTCH1, NOTCH2, NPC1, NPC2, NPEPPS, NPM1, NPTN, NQO1, NRAS, NRP1, NSDHL, NT5E, NTM, NUCB1, NUCB2, NUCLEOLIN, NUDC, NUMB, NUTF2, OLA1, OSTF1, OTUB1, OXCT1, OXTR, P4HA1, P4HB, PABPC1, PACSIN2, PACSIN3, PAFAH1B1, PAFAH1B2, PAFAH1B3, PAICS, PAK2, PANX1, PAPPA, PAPSS2, PARK7, PARP4, PARVA, PCBP1, PCDH7, PCMT1, PCNA, PCOLCE, PCSK9, PDAP1, PDCD10, PDCD1LG2, PDCD6, PDCD6IP, PDGFRB, PDIA3, PDLIM1, PDLIM5, PEA15, PEBP1, PECAM1, PEF1, PFKL, PFKP, PFN1, PFN2, PGAM1, PGD, PGK1, PGLS, PGM1, PGM2, PGM3, PHB2, PHGDH, PHLDA2, PHPT1, PI4KA, PICALM, PIP5K1A, PIP5K1C, PITPNA, PITPNB, PKM, PKP1, PKP2, PLAT, PLAU, PLAUR, PLCB3, PLD3, PLEC, PLEK, PLEKHB2, PLEKHO2, PLIN3, PLOD1, PLOD2, PLP2, PLS3, PLSCR1, PLSCR3, PLSCR4, PLXNA1, PLXNA2, PLXNB1, PLXNB2, PLXND1, PNP, PODXL, POF1B, POSTN, PPA1, PPFIBP1, PPIA, PPIB, PPME1, PPP1CA, PPP1CB, PPP1CC, PPP1R12A, PPP1R7, PPP2CA, PPP2R1A, PPP2R2A, PPP2R2C, PPP3CA, PRDX1, PRDX2, PRDX5, PRDX6, PRKAR1A, PRKAR2A, PRKCA, PRKDC, PRMT1, PRNP, PROCR, PRPF19, PRPS2, PRPSAP1, PRSS1, PRSS23, PSAP, PSEN1, PSMA1, PSMA2, PSMA3, PSMA4, PSMA5, PSMA6, PSMB1, PSMB4, PSMB6, PSMB7, PSMC1, PSMC2, PSMC3, PSMC4, PSMC5, PSMC6, PSMD1, PSMD11, PSMD13, PSMD14, PSMD2, PSMD3, PSMD6, PSME2, PTGES3, PTGFRN, PTGR1, PTK2, PTK7, PTMA, PTMS, PTP4A2, PTPRA, PTPRF, PTPRG, PTPRJ, PTPRK, PTTG1IP, PTX3, PVR, PXDN, PXN, PYGB, PYGL, QSOX1, RAB10, RAB13, RAB14, RAB1A, RAB21, RAB22A, RAB23, RAB27B, RAB2A, RAB31, RAB32, RAB34, RAB35, RAB39A, RAB5A, RAB5B, RAB5C, RAB7A, RAB8A, RAB8B, RABAC1, RAC2, RACGAP1, RACK1, RAD23B, RALA, RALB, RAN, RANBP1, RAP1A, RAP1B, RAP2B, RAP2C, RAPH1, RARS1, RASA2, RASA3, RBBP7, RBM25, RBP4, RCC2, RCN1, RDX, RECK, REEP5, RELL1, RETN, REXO2, RFTN1, RHBDF1, RHBDF2, RHOA, RHOB, RHOC, RHOG, RIPOR1, RND3, RNH1, RNPEP, RNPS1, ROBO1, ROR1, RP2, RPA1, RPA2, RPL10, RPL10A, RPL11, RPL12, RPL13, RPL13A, RPL14, RPL15, RPL17, RPL18, RPL18A, RPL19, RPL21, RPL22, RPL23, RPL23A, RPL24, RPL27, RPL27A, RPL28, RPL29, RPL3, RPL30, RPL32, RPL34, RPL35, RPL35A, RPL36, RPL37A, RPL38, RPL4, RPL5, RPL6, RPL7, RPL7A, RPL8, RPL9, RPLP1, RPLP2, RPN1, RPN2, RPS11, RPS12, RPS13, RPS14, RPS15A, RPS16, RPS17, RPS18, RPS2, RPS20, RPS23, RPS24, RPS25, RPS27, RPS27L, RPS28, RPS3, RPS3A, RPS4X, RPS4Y1, RPS5, RPS6, RPS7, RPS8, RPS9, RPSA, RRAS, RRAS2, RRM1, RSU1, RTCB, RTN4, RUVBL1, RUVBL2, S100A10, S100A11, S100A13, S100A14, S100A16, S100A6, SARS1, SBDS, SBNO1, SBSN, SCAMP1, SCAMP2, SCAMP3, SCAMP4, SCARB1, SCARB2, SCRIB, SCRN1, SDC1, SDC4, SDCBP, SDF4, SDHA, SEC14L2, SEC22B, SEC23A, SEC31A, SEMA3C, SEPTIN2, SEPTIN7, SEPTIN9, SERINC1, SERINC2, SERINC3, SERINC5, SERPINB6, SERPINE1, SERPINH1, SFPQ, SFRP1, SH3BGRL, SH3BGRL3, SH3BP4, SH3GL1, SHMT2, SIPA1L1, SIRPA, SLC12A2, SLC12A4, SLC15A4, SLC16A1, SLC16A3, SLC16A7, SLC1A3, SLC1A4, SLC1A5, SLC20A1, SLC20A2, SLC25A3, SLC26A2, SLC29A1, SLC2A1, SLC30A1, SLC31A1, SLC35B2, SLC35F6, SLC38A1, SLC38A2, SLC38A5, SLC39A1, SLC39A10, SLC39A14, SLC39A6, SLC3A2, SLC43A3, SLC44A1, SLC44A2, SLC4A7, SLC52A2, SLC5A3, SLC6A15, SLC6A8, SLC7A1, SLC7A2, SLC7A5, SLC7A6, SLC9A1, SLK, SLURP1, SMURF2, SNAP23, SND1, SNRNP200, SNRNP27, SNRNP70, SNRPD1, SNRPD3, SNTB2, SNU13, SNX17, SNX3, SOD1, SOD2, SPARC, SPOCK1, SPPL2A, SPTAN1, SPTBN1, SQSTM1, SRC, SRGAP2, SRGN, SRI, SRM, SRPX, SRPX2, SRSF1, SRSF10, SRSF11, SRSF3, SRSF4, SRSF6, SRSF7, SSBP1, SSC5D, STAM, STAT1, STC1, STEAP3, STIP1, STK10, STK24, STMN1, STMN2, STOM, STRAP, STUB1, STX12, STX2, STX3, STX4, STX7, STXBP1, STXBP2, STXBP3, SUB1, SURF4, SYPL1, SYT1, TAGLN, TAGLN2, TALDO1, TAOK1, TAOK3, TARS1, TAX1BP3, TBC1D10B, TBCA, TCP1, TEK, TENM3, TENM4, TES, TFG, TFPI, TFRC, TGFB1I1, TGFBI, TGFBR2, TGM2, TGM3, TGOLN2, THBS1, THBS2, THRAP3, THSD4, THY1, TIMP1, TIMP2, TKT, TLN1, TM4SF1, TM9SF2, TM9SF3, TM9SF4, TMBIM1, TMED10, TMED2, TMED4, TMED5, TMED7, TMED9, TMEM106B, TMEM165, TMEM47, TMEM59, TMSB10, TMSB4X, TNC, TNFRSF10B, TNFRSF10D, TNFRSF12A, TNFSF4, TNIK, TNPO1, TNS2, TOLLIP, TOM1, TOM1L1, TOM1L2, TOP1, TPBG, TPD52L2, TPI1, TPM3, TPM4, TPP1, TPP2, TPT1, TRA2A, TRA2B, TRHDE, TRIM28, TSG101, TSPAN14, TSPAN31, TSPAN4, TSPAN5, TSPAN6, TSPAN9, TTN, TTYH3, TUBA1B, TUBA1C, TUBA4A, TUBB, TUBB1, TUBB2A, TUBB3, TUBB4A, TUBB4B, TUBB6, TUBB8, TUFM, TXN, TXNDC17, TXNRD1, UAP1, UBA1, UBA2, UBE2V1, UBTD1, UCHL1, UCHL3, UGCG, UGDH, UGP2, UMAD1, USP14, USP5, UXS1, VAMP5, VAMP7, VANGL1, VAPA, VARS1, VASN, VASP, VAT1, VCAN, VCL, VCP, VDAC1, VDAC2, VIM, VPS25, VPS28, VPS29, VPS35, VPS37B, VPS37C, VPS4A, VPS4B, VTA1, WARS1, WASF2, WBP2, WDR1, WDR82, WDR87, WLS, WNT5A, XPO1, XRCC5, XRCC6, YARS1, YBX1, YES1, YIPF4, YKT6, YWHAB, YWHAE, YWHAG, YWHAH, YWHAQ, YWHAZ, ZC3HAV1, ZDHHC20, ZDHHC5, ZDHHC8, ZFPL1, ZYX
Column: mmc5.xlsx-proteomics_results-gene_symbol
Caption: Table S3

Genes (210): ADAM10, ADAM17, ADAM9, AKAP12, ALDH16A1, ANPEP, ANTXR2, ANXA11, AREG, ARL3, ATP2A2, ATP6V1A, B2M, BANF1, CACNA2D1, CALU, CCN1, CCN2, CD276, CD82, CDC42BPB, CDCP1, CHMP2A, CHMP4A, CHMP4B, CHMP5, COL12A1, COL1A1, COL1A2, COL3A1, COL5A1, COL6A1, COL6A2, COL6A3, CORO1C, COTL1, CPNE1, CRIM1, CS, CSE1L, CSPG4, DCUN1D3, DHX9, DNAJA1, DNAJA2, DSP, EEF1D, EEF1G, EFNB1, EFR3A, EHD3, EIF3I, EMILIN1, ENO2, EPB41L1, ERBIN, ERGIC1, F3, FAM171A1, FAP, FARP1, FAS, FAT4, FBN1, FERMT2, FHL2, FLOT1, FSTL1, GANAB, GJC1, GLG1, GPRC5B, GSTO1, H4C1, HMGB2, HNRNPA2B1, HNRNPC, HNRNPM, HNRNPR, HP1BP3, HSPA9, HSPG2, HTRA1, IGF2R, IGFBP7, IL6ST, IST1, ITGA2, ITGA4, ITGA5, ITGAV, ITGB1, ITGB3, ITGB5, KPRP, KRT31, LMAN1, LMNA, M6PR, MACROH2A1, MCM7, MEAK7, MITD1, MMP1, MMP14, MTHFD1, MVB12A, MVP, NAMPT, NANS, NAP1L1, NECTIN2, NEDD4, NHERF1, NHERF2, NID1, NINJ1, NME1, NOTCH2, NPM1, NRP1, NT5E, NUCB1, NUCLEOLIN, OSTF1, PACSIN3, PAICS, PARK7, PCDH7, PDGFRB, PHGDH, PI4KA, PKP2, POSTN, PPME1, PPP1CA, PPP2CA, PRDX2, PRKCA, PSMC1, PSMD6, PTGFRN, PTMA, PTX3, PVR, PYGB, RAB21, RAB2A, RAD23B, RALA, RAP2B, RFTN1, RPL13, RPL13A, RPL19, RPL23, RPL27, RPLP1, RPS13, RPS24, RTN4, RUVBL1, SARS1, SDC4, SEPTIN9, SERPINE1, SERPINH1, SLC1A3, SLC38A2, SLC39A10, SLC39A6, SLC3A2, SLC7A5, SPTBN1, SRPX, SRSF1, SRSF3, SRSF7, STK10, STMN1, STXBP2, SUB1, SURF4, TAGLN, TALDO1, TARS1, TENM3, TGFBI, TGFBR2, THBS2, TM4SF1, TMED10, TMSB10, TNFRSF10B, TOP1, TSPAN5, TTN, TUBB2A, TXNDC17, UAP1, UBTD1, UGDH, VAMP7, VCAN, VPS4A, VPS4B, VTA1, WLS, YARS1, ZYX
Column: mmc5.xlsx-heatmap_proteins-gene_symbol
Caption: Table S3

Genes (73): ADAM9, ALPL, ANPEP, ANXA11, ANXA7, B2M, BANF1, BROX, CHMP4B, CHMP6, CLIC1, COL12A1, CSPG4, DAG1, DNAJA1, ECE1, EEF1D, FAT4, FERMT2, FHL2, FLOT2, GLRX, H1-10, H1-5, H2AC14, H2AC6, H2AZ2, H2BC14, H4C6, HLA-A, HLA-C, HNRNPR, HNRNPUL1, HSPA1B, HSPA8, IQGAP1, IST1, ITGA2, ITGA3, ITGA4, ITGB1, ITGB6, MMP14, MSN, MYO1B, NF2, NHERF2, NID1, NT5E, NUCB1, PEBP1, PFN2, PKP2, PLEC, PLOD2, PLXNA1, PLXNB2, RRAS, SDC4, SERPINE1, SLC39A14, STEAP3, TALDO1, TNFRSF10B, TUBA1B, TUBA1C, TUBB2A, TUBB4B, UBA1, UBE2D2, VCP, VPS4A, VTA1
Column: mmc5.xlsx-protein_network_degree-protein
Caption: Table S3

Paper: PMC9792568
